Paper: PMC8385053
Source: Rummagene, which extracts columns of genes from supplementary tables. Genes are given as human symbols even where the study used another organism, and not in the table's order.

Column: 41431_2021_878_MOESM2_ESM.xlsx-Table_S2-Supplementary_table_2_Overview_of_analyzed_genes_in_categories_1-3
Caption: We performed whole-exome sequencing on **1**  Supplementary Tables 1-4
Genes (292): POT1, LCK, TSC2, PDGFRA, PRKAR1A, GPC3, BCL10, SMO, TYK2, KDR, GREM1, POLE, SMARCE1, FMR1, CDKN1B, NFIX, PHOX2B, CDH1, BMPR1A, AMER1, CDH11, DIS3L2, ERCC2, SFTPA2, PRF1, FANCE, SMAD4, SOCS1, DDX11, PMS2, ARMC5, MRE11, XPC, TFAP2A, NTRK1, GNAS, CDKN2C, RAD51, PTPRJ, NHP2, GPC4, SMARCA2, PDGFRB, PTEN, EGFR, ELANE, KDM3B, PMS1, COL7A1, RPL5, GATA2, CDK4, SUFU, SDHA, NOP10, DOCK8, MTAP, RAD51C, MET, SYK, GLI3, SMARCB1, PRDM9, EXT1, FANCA, EP300, HNF1A, FGFR1, ERCC4, MAP2K4, FGFR2, MAP2K2, DHCR7, MDH2, TGFBR2, TSHR, ALK, STK11, DIS3, BUB1B, FLT3, JAK1, ABCB11, PRDM1, RAF1, MAP2K1, XRCC3, RECQL4, REST, FAS, TNFAIP3, PALB2, AXIN2, DDB2, JMJD1C, NOTCH1, DIS3L, NSD1, FOXO3, FANCF, SH2B3, ETV6, FGFR3, PTCH1, KLLN, EXT2, TRIM24, SQSTM1, FOXP1, RPS19, GJB2, RPS7, ABL1, POLH, MUC1, CREBBP, IKZF1, OGG1, ROS1, BRIP1, HRAS, RAD51D, MUTYH, ERG, ARID5B, SBDS, SMARCA4, ABL2, CTNNB1, ERBB2, TRIM37, WIF1, NTHL1, SIX1, TP53, TNFRSF11A, CDC73, APC, DGCR8, NF2, CBFA2T3, CASP8, TRIM28, WRN, SOS1, TERT, LRIG3, FANCC, LMO1, HMBS, UROD, CDKN2A, CDKN1C, NBN, BTK, NDRG1, PML, IGF2R, NYNRIN, RINT1, RB1, FANCL, SDHC, CEBPA, SETBP1, EPCAM, RECQL, SMAD9, FOXO4, CTNNA1, GATA3, WAS, SEMA4A, SRY, MUC5B, PAX5, ASXL1, BUB1, PBRM1, ERCC3, MYCN, VHL, L2HGDH, XPA, PTPN11, SFTPA1, MITF, PRKN, ERCC6, GDNF, RASA1, ARID1A, FANCD2, FAH, FH, MEN1, CAMTA1, STAT3, EZH2, JAK2, KRAS, FHIT, WT1, ATR, ATRX, EPAS1, ZBTB16, RUNX1, IKZF3, BRCA1, MN1, BCR, FANCG, SPRED1, IDH1, DROSHA, GBA1, RET, SDHD, CBL, SETMAR, MSH2, VANGL1, ERCC1, JAK3, HFE, NTRK3, KIF1B, CTR9, RPL35A, ARID2, CEBPE, TCF7L2, MLH1, FANCM, SLC25A13, MAFB, NF1, SH2D1A, TMEM127, EXO1, FANCI, BAP1, POLD1, MPL, BRCA2, ITK, TGFBR1, KIT, FAN1, SHOC2, TFE3, CYLD, SLX4, FOXO1, HOXB13, IGF2, CPAP, KCNQ1, LZTR1, NRAS, SAMD9, SDHAF2, NCOA4, ATM, MSH6, BRAF, FBXW7, ARHGEF12, BUB3, NR4A3, FLCN, PRSS1, SDHB, KLF6, MAF, HABP2, PHF6, CDKN1A, TET2, SPRTN, TSC1, BARD1, RIT1, RHBDF2, ERCC5, BLM, MAX, DKC1, SERPINA1, CHEK2, DICER1

Column: 41431_2021_878_MOESM2_ESM.xlsx-Table_S3-Unnamed_11
Caption: We performed whole-exome sequencing on **1**  Supplementary Tables 1-4
Genes (126): CDKN1A, MUC1, STK11, FANCA, MAP2K2, CHEK2, FHIT, ALK, FOXO1, PBRM1, NCOA4, BUB1B, FLCN, ERCC3, MLH1, NF1, DDB2, RAD51C, ERCC4, SHOC2, MN1, SOCS1, ERCC2, EXT2, BARD1, TSC1, TET2, NBN, RET, NHP2, TP53, CDKN2A, EPCAM, EXT1, NDRG1, MSH6, RUNX1, PALB2, FANCM, BMPR1A, SMAD4, WRN, SH2B3, CBL, FANCI, TERT, FOXO3, CREBBP, ARHGEF12, SMO, PMS2, IGF2R, GATA2, IDH1, LRIG3, BRIP1, NOTCH1, RECQL4, PTPN11, PAX5, DICER1, ARID1A, SPRED1, SMARCA4, CYLD, XPC, FANCD2, PTEN, ARID2, PTCH1, SDHC, FANCF, TFE3, SYK, ASXL1, NR4A3, SDHB, MAP2K1, CAMTA1, PRDM1, CDH1, CBFA2T3, TNFAIP3, MUTYH, BRCA2, TSC2, ETV6, NF2, FANCC, PMS1, TGFBR2, SDHA, SUFU, FANCG, VHL, SOS1, ATM, FANCE, TRIM24, ERCC5, BAP1, RASA1, SDHD, AXIN2, BCR, NOP10, BCL10, TCF7L2, WIF1, FBXW7, RB1, BLM, CDH11, FOXO4, CASP8, HOXB13, FOXP1, MSH2, FANCL, GPC3, TMEM127, WT1, CDKN1C, APC, BRCA1, PML

Column: 41431_2021_878_MOESM2_ESM.xlsx-Table_S3-Unnamed_14
Caption: We performed whole-exome sequencing on **1**  Supplementary Tables 1-4
Genes (125): FANCD2, ERCC4, ERCC5, CDH11, PALB2, TP53, EPCAM, CREBBP, MN1, TCF7L2, RECQL4, NR4A3, RUNX1, MSH6, FANCI, BCL10, BCR, SHOC2, TERT, ATM, PAX5, ARID1A, GATA2, TRIM24, ERCC2, WIF1, GPC3, EXT2, FOXO4, ARID2, TGFBR2, PML, NBN, HOXB13, SOS1, SMAD4, FANCG, NF2, PTCH1, PTPN11, BRIP1, DICER1, XPC, SDHD, TMEM127, FANCA, STK11, NOP10, BAP1, TFE3, ARHGEF12, VHL, BRCA2, FANCC, CBL, PRDM1, CBFA2T3, SOCS1, SH2B3, CYLD, BARD1, NHP2, EXT1, ETV6, MUC1, TET2, ALK, WRN, NF1, FLCN, MAP2K1, AXIN2, SMARCA4, BRCA1, SMO, WT1, RB1, MLH1, DDB2, TSC1, RASA1, CDH1, SYK, FOXO1, SDHB, RAD51C, SDHC, PTEN, SDHA, SPRED1, TSC2, PMS1, CDKN1A, FANCL, NDRG1, CHEK2, CAMTA1, MAP2K2, PBRM1, MSH2, ASXL1, RET, APC, SUFU, FANCF, IDH1, FOXO3, CDKN1C, PMS2, FOXP1, MUTYH, BMPR1A, CDKN2A, FANCM, BUB1B, FBXW7, FANCE, CASP8, LRIG3, FHIT, BLM, TNFAIP3, ERCC3, NOTCH1, IGF2R

Column: 41431_2021_Article_878.nxml--Gene_transcript
Genes (6): NF1, ATM, TP53, PTPN11, MSH6, DICER1
